Gene lists read by software from the paper's tables and supplementary files (Rummagene). Names were converted to human gene symbols, whatever the organism studied; row order is not kept.

Genes (8): GEMIN4, DDX20, DGCR8, AGO2, DICER1, DROSHA, TNRC6B, XPO5
Column: genes-15-01054.nxml-Table_5-Gene

Paper: PMC11353722
